Paper: PMC13782597
Source: Rummagene, which extracts columns of genes from supplementary tables. Genes are given as human symbols even where the study used another organism, and not in the table's order.

Column: v1.xml-Table_1-Target
Genes (7): G6PD, GLUD1, ME1, ME2, ME3, MTHFD1, MTHFD2
